Source: Rummagene, which extracts columns of genes from supplementary tables. Genes are given as human symbols even where the study used another organism, and not in the table's order.

Genes (602): CPB2 STK17B BAAT SATB1 SLC10A1 VGLL2 BDH1 CFHR4 SLC32A1 STAP1 SERPINF2 AKR1C4 PASK RARA BIN2 STIMATE-MUSTN1 ST3GAL1 LRRC19 MOG ANXA10 VTN AGXT TREM1 UBAC2 PRKCZ OXER1 KCNE1 PDE4A FGD4 MPDZ PIP4K2A GZMB IL17A LCP1 GPR37L1 GBP7 LRRC30 PLG EEIG1 HABP2 CMTM2 SHANK2 RASGRP4 CD96 ART1 IL19 FPR2 LY6G6D A1BG EPB42 CAPN3 NXPE4 ZFP42 LVRN NR2E1 GCK SAMD3 SRRM4 MAG FOXP1 TMEM40 ITPRID2 IL10 C4BPA CYP1A2 TIAM2 PADI4 CLDN14 GRAP2 CD53 NFAM1 PRKCH SLC30A8 SFTPB BPI CEL MYH6 ADH1A CLVS2 NLRC4 KTN1 SLC25A44 FFAR1 PRAM1 NAA11 UXS1 MXD3 SDS PZP TNNI1 ARID3A PRKAG3 NSG2 SLC13A5 LAD1 C8A OLFM2 C5 CAPN8 IAPP KLHL41 SIPA1L2 LILRA2 DLX1 PGLYRP1 CNTNAP4 C8B ITIH2 REG1B MTUS1 CYP2A6 ACMSD APCS NKX2-5 MYOG AKAP6 GLYATL1 INAVA NRXN3 SFTPA2 APOC2 PICK1 SLCO1A2 CLEC4A HK3 TIGIT CHST5 FCN1 ABLIM2 PLPPR1 HPR SI SEC14L5 ROBO1 CYP4A22 CACNG1 CLEC12A CYTIP RBP2 TCL1A LSMEM1 FFAR2 EGF SV2A VTCN1 LMO2 MYO9B PGM1 VNN2 FGG ARHGAP15 CARD19 CYP2C9 TRAT1 ADGB GP5 RGS18 SYCN CCL16 ATP11B UCP3 ANTXR2 PCNT SLC22A1 RBPJ LILRA1 EPHB1 HAO1 IL4I1 CRP ALDH8A1 MSS51 ITGAM SLC22A9 ST18 TMC5 C9 PANK1 TCF7 AVPR1A UGT2B4 SLC17A2 CASQ1 LIPH TPST2 SLC6A13 CAPN9 BTNL3 TARP TAT SLC22A10 SRD5A2 ATP8B2 CCR4 ALB TSPO2 FOLR3 LEAP2 PARP12 DOHH METAP1D PLCH2 LSP1 KLRK1 CYP19A1 SAA4 NXPH1 G6PC2 HGD LST1 HSD3B1 TXK CARS2 KLHL22 KCNA2 CTRB2 ANGPTL8 CLDN18 SELENOP CXCR2 MYBPC3 TPSAB1 SYTL3 KLRB1 LRRC4C ARRB2 CELA3B FGR GYPA PAM16 MYBPC1 FEZ2 FBXL5 CRTAM AKAP7 C19orf38 MNDA MOBP CLEC2D UGT2B15 ABR GP6 GPR18 MBL2 SPDEF NAT8 PPDPFL PSAPL1 TNNT2 RUNX2 PSG1 CTSE RBMS3 CLEC7A STXBP5 FCAR F2 CYP2B6 GAPT ZFAT CHRM1 CD300LB MYOZ3 ITIH3 CEACAM21 CCL20 NR1I3 CD300E MYCT1 CD86 IDI2 CNTN4 POU2F2 SLC4A1 MYL4 F13B TRIM60 MICU1 RAC2 APOBEC3A MEAK7 PROZ NFASC ZAP70 ARHGEF11 GP2 GZMM RTP3 PCDH8 TFF1 ORM1 PROC SACK1A CMC1 INPP5D FABP2 LIMS1 APOH LARGE2 SERPINA10 PACS1 PTPRE TDO2 NHSL3 GNAS CLCN1 CXCR1 FRYL GCM1 CYP8B1 PIK3R1 IL23A TNFRSF4 KLRC4-KLRK1 KCNK2 MGAT4A C1orf162 CMTM5 MYLK3 MORC2 KLRG1 DCPS PNOC PTF1A RGL4 DLEU7 RBPJL CLVS1 PMP2 SERPINC1 ARNT2 LILRB2 AKR1D1 TNNI3 VENTX MYL11 ASB5 SULT1C2 BHMT RAB27A RORC CLEC4E TFF2 BTNL8 BRWD1 SERPINA11 NKG7 EPHX1 ADIPOQ LDHD CYP4A11 S100A12 KLF15 CRMP1 MASP2 FGB NAT1 NFE2 CPN2 CNTN2 CPS1 PRODH2 AMER2 ESM1 EBNA1BP2 AGXT2 OXTR GALNT5 PEX5L SYNE1 SIGLEC14 ADTRP ARHGEF10L GNLY NCOR1 EVA1A DEF6 SLITRK1 SLC22A7 SH3RF2 HGFAC CFHR5 LILRA5 ITIH1 NBN PKN1 RAPSN PAM FBLN7 PON1 CALN1 KRTAP16-1 GSG1L HAPLN2 CDC14A ANKRD44 CP TTC39C HPX SPATA13 AHSG PILRA IGFBP1 RASSF5 SERPIND1 MEFV ITGAX SCRT1 CSF3R PIK3AP1 MSRA RAPGEF5 APC2 THEMIS CFAP61 VEPH1 ANP32A ITIH4 SULT2A1 BCAS1 TLR10 CACNA1A UGT1A4 TTBK1 CD300C CYB561A3 MYL1 TESPA1 LGALS13 ITGB2 ABCB11 ASB18 SALL2 RCL1 SLC22A11 MYOT DIO1 AFM SIGLEC7 MMP9 NEBL CCR6 PLIN1 HAO2 APOA2 CD226 CYP2C8 GYS2 KNG1 ITLN1 SCN1A SCIMP PEMT SORL1 ITGA8 LECT2 PKIA FCGR3B FETUB SOX1 SLC27A5 NAT16 NDEL1 LY6G6F TGM1 AKR1C8 GRAMD4 GPLD1 FGA LRRC38 ANGPT1 CD33 NEB SHISA5 SNX20 CLEC5A ERFE SUSD3 PNLIPRP1 PILRB TNFSF18 GPR107 EPHA10 POU3F2 PAH C10orf90 INHBC CEACAM4 RUFY4 F12 CTRB1 ADGRG1 TAPBPL CSAD CPN1 GRAMD2B PTPN3 SIRPB1 PAX5 ALPL TNNT1 ADCY10 AHSP CELA3A MYF6 HPD FYB1 FHIT SLCO1B3 SCIN SLC5A11 TENM2 FGL1 ANGPTL3 MBP MYADML2 TMTC4 GAS2 POU3F3 CEBPE CACNA1S IGF2 PPP2R2B TRIM69 FHDC1 IGSF6 TRA SLC25A47 SLC9A4 HRG SLC28A1 SPIDR ICOS CTPS1 MYOM1 TRIOBP FTCD PTPN6 MYOZ1 LIM2 NUP214 ANKRD23 CTRL MYLK2 FPR1 CEACAM3 LYPD8 AIM2 FANK1 ELN TLR9 ERMN SERPINB7 FCRL3 NFATC1 ANLN GIMAP4 NLRC5 ZPBP2 ERVW-1 DLG5 SLC5A1 KLRF1 FAM13A ANK3 SPP2 IL18RAP STRN4 CNDP1 MICAL2 MAP3K4 GZMA ARHGDIB PREX1 OMG MYT1 LY6H CAMK2A TFR2 LTA PIK3R6 GYPB RDH16 CLEC17A NLRP12 SLC24A2 ADCY7 CGA KLRD1 SIGLEC5 TP63 CRB1 AKAP13 CACNG3 SH2D1B NCAN KLHL40 HOXB13 ACAN DCTN4 FYN RNASE7
Column: mmc3.xlsx-Cell_type_markers-Gene
Caption: DNA was sequenced as recently described.26 Sequencing results were normalized and interpreted as described.26 **Table S2**  Table S2: Genes used as chromatin immunoprecipitation sequencing markers for general neutrophils and other cell types and for immature neutrophils, mature neutrophils, and PMNs

Genes (28): HP LCN2 CRISP3 SMIM24 DEFA4 NKG7 MMP8 CD200R1 CEACAM6 SLPI BCL2L15 COL17A1 PKD1L1 OLFM4 LTF MS4A3 MPO DEFA1B TRH SERPINB10 ATP8B4 UGT3A2 ABCA13 TARP CEACAM8 AZU1 RAB44 NOL4L
Column: mmc3.xlsx-Neutrophil_type_markers-Neut

Genes (16): PDE4DIP SYT15 SIK1 PWP2 CBS ICOSLG DGCR6 ANKRD30BL GATD3 LILRA6 ZNF595 MRPL23 LOC391322 U2AF1 NOTCH2 SMIM11
Column: mmc3.xlsx-Neutrophil_type_markers-PMN

Paper: PMC10313937
